Gene lists read by software from the paper's tables and supplementary files (Rummagene). Names were converted to human gene symbols, whatever the organism studied; row order is not kept.

Genes (304): SEC23A SACK1G THBS1 CYP2U1 ACKR3 PROS1 NACC2 MEF2A NPTX1 CD36 GPR176 GNAI1 MAP2K2 TCHP FGL1 PAMR1 NCLN GPR87 PPP1R3B CSK CPNE8 CHAF1A OPN1SW MYH14 MMRN1 NNMT MKNK2 BCAT1 PLPP1 LBP C6 HAVCR1 FBXO5 PLXNB2 PPP1R3D DPP9 SWSAP1 CRAMP1 KCNQ1 FARSA MAGOHB EID1 ANXA5 CGB5 MLF1 MSI2 RFXAP MXRA8 SAMD1 RGS4 NFE2L3 MAGED2 LPAR2 THOP1 FIBIN CD109 LSS SACK1H INO80B EPDR1 SNCG FAM53B F5 VWF PTTG1IP NAT9 MID2 SLC2A3 TFDP1 RTL8B APOD CEP55 SGCE CSRNP1 ZFYVE27 ECH1 SH3BGRL IGFBP1 BICDL1 SIRT6 THRAP3 PAQR4 CD46 CDK8 EFNA5 VCAN SPOCK1 EZH2 ZC3HAV1 PLPPR4 TMC6 RGS2 LRRC26 PKIA ZNF500 POLQ CLDN9 ALB PAEP FDX1 GLA CNTN1 PRR15L MCAT JCAD STC1 SLCO2A1 QKI CMTM3 ZBTB7A ADAT3 TCEAL7 FRMD6 IL1A PTPN14 SPIRE1 RANGAP1 GPX8 MFSD12 TPST1 NID2 RAI14 GULP1 NREP TSPAN5 PCDH7 PER1 CLDN7 ASF1B TOR2A MED18 POSTN PICK1 TCF7L1 ENTPD8 DAB2 EDNRA RGS1 ARHGAP10 ESPL1 DCBLD2 ARRDC3 SP6 PLAGL1 MRPL37 EBF1 GPX3 COG6 MFAP5 ITGAV TLN2 NT5E FRG1 COA7 H1-5 FN1 CAVIN2 AADAC PDK4 UPK1B MLEC CLSPN ATP5PB DPP3 RABL6 EFNA4 TMEM259 DLK2 YJU2 OSTM1 ROBO4 MATN3 CC2D2A SLC35A2 STRIP2 AFTPH RPS6KA1 GGT5 CCNO ZC2HC1A RECK CLRN3 REPIN1 IL17RA STEAP4 CD59 MOXD1 NRP1 DUSP1 ZNF101 CCN2 ZBTB3 PRR5L RNF152 PIP4P2 PRR22 AKR1B1 NUAK1 FAM222A MAP1LC3B PTPRF TPP1 TOE1 SVEP1 MFGE8 RUNX2 GAS1 GAMT MEN1 GJA1 ZFP1 TRIM29 GLT8D2 ARMCX2 RBM15 DPH2 PTCD3 TNFAIP2 TMEM164 VHL VEZT CAST AK1 MYB STC2 PPP1R14A SLC52A3 TIMM29 HEYL DDX24 INIP SESTD1 ADAMTS7 ZNF823 OSBPL1A TSEN54 PNMA2 CDC37 SLC22A17 MISP3 CITED2 PDGFC PDGFD TRIM25 CXCR4 CDK14 NPC2 CYTL1 FAM241A ATG4D CTNNAL1 FBXO17 BCHE PXDN NUP50 CCPG1 GMIP ELL2 PLEKHJ1 GMPPA RNF144A HYCC1 COX10 PLOD2 PHLDB3 USP43 ADGRL2 TMEM218 ANGPT2 MYO5C FBN1 ATF7 SPRED1 EMP3 AK4 RAB11FIP4 CUL4A ZNF22 LRRC61 FAAH ENTPD2 SH3BP1 PLA2R1 CARTPT RAMP1 TAF5 TTC9C GLE1 TMEM161A IPO4 ACTR3B ANAPC2 PSD4 COMMD10 WDFY3 LBH FEN1 NTAN1 BEX3 LMNB2 FKBP14 MAP7D3 GPC3 ZNF331
Column: 12859_2021_4105_MOESM13_ESM.xlsx-Stomach_cancer-ENSG00000003989
Caption: of prognostic genes for 17 different types of cancer types in detail (Additional file **13**)  Additional file 13. Prognostic genes of 17 cancer types

Genes (59): TLR4 PRKRA RAB37 PIN4 DPEP2 BST2 NEK6 GIMAP1 FCHSD1 DVL1 PTGIR ALG1 FPR3 IQCC FKBP15 GALNT17 VSIR ARHGEF4 CLEC10A PRMT2IP ITGAM GIMAP8 CSF2RA LRRC25 ITGA11 CSF3R LST1 CA9 CSF1R SIGLEC1 OTULINL LITAF LY86 GUCY1A1 PRR36 CCDC74A CCDC74B GUCY1B1 SGSH C5AR1 PPP6R3 LAT2 HELZ2 TRPV2 CLCN7 IL1RN HELB GGT5 TPGS2 GGA2 CITED1 TBC1D2 FUNDC1 SNX31 CD300C CCR7 IFT52 PLAAT1 PAG1
Column: 12859_2021_4105_MOESM13_ESM.xlsx-Testis_cancer-ENSG00000028137
Caption: of prognostic genes for 17 different types of cancer types in detail (Additional file **13**)  Additional file 13. Prognostic genes of 17 cancer types

Genes (343): RBBP7 RNF181 TUBB4B SFT2D1 CSPP1 MYL12B RXRG AAGAB GDAP1 CKS1B BCKDHA KDM6B RNFT1 NIPAL3 COLEC12 PHEX VAV2 MCM3 ZNF175 TRMT10A RINT1 PFKFB2 RNF14 SEC11A CLDN7 TACC2 EAPP CANX B3GNT7 PPIP5K2 ARAP1 CMIP ELN JHY CILP BCAS2 COMMD10 DNAJC10 ANXA1 PWWP3B TTC28 ADRA1B PUS7 CLDN2 ZNF324 DPP4 KLRB1 LMO4 LPAR5 ASPH RO60 LAMTOR5 DISP1 SLC6A8 MRS2 ZCCHC12 PRCC RLIM SLC37A1 PI4KB ZNF367 YTHDF1 INTS4 ANTXR1 RBM38 PHKB ZC4H2 TUSC3 PRSS1 WDR36 CYP27B1 GRAMD2A GAS1 ZDHHC23 MAGED1 SLC31A1 RPL24 DRAP1 HDLBP FKBP10 GCFC2 TINAGL1 TSLIG3A RPP14 GRIP1 NCS1 INTS2 SLC17A5 TMEM121 PAPSS2 FAM220A INSIG1 SELENOV MATN2 ZMPSTE24 VPS33A TRIM21 FRMD3 MOB3B CREB3L1 SLC25A51 SRP68 STRAP RANBP3 CD9 NAE1 INHBB ST3GAL5 DNAJC8 ADNP2 E2F1 GALE SLC29A3 CCND3 DHRS3 PIAS2 TBC1D9B EOLA2 TSHZ1 TGFBR3 CCDC93 CHPT1 PPARGC1A NPC2 PSME1 EPS8 CALM2 PARM1 WBP4 LIPH INPP1 TDRD9 GLTP XKRX PAICS TRIM45 MREG PUDP NOLC1 CCND2 ARRDC2 FADS1 ADM2 RNF122 ITPR1 NOD1 STXBP2 CDC14B WDR72 HTRA3 UBA1 GEM PRKAR2B KCNJ16 PLS3 PLAAT3 DOLK TOMM34 FBXL7 KCTD20 WFS1 GUF1 DRC8 ADAMTS5 VAMP8 PEG3 TPD52L1 ENTPD1 COG5 ZKSCAN5 MTFR1 TMT1B KLK12 CLDN10 PHTF2 UBE2I SDC4 SAE1 CWC15 SPATA2 SLC19A1 STAT6 HINFP KAZALD1 XPNPEP3 RAB34 RAB8A MPZL1 AMMECR1 SNAI1 TMED10 PRDM16 ROR2 EFHD2 MAMDC2 SLC25A46 DCAF17 SNCA PTGR3 RNF114 MAZ TBC1D19 ARFGAP3 SMAD9 MRPS5 LARS1 PRKAB2 ACKR1 PLIN2 POU2F3 ZHX3 GFPT2 THRSP APLP2 FTCDNL1 TMSB10 EXOSC10 MGST1 BAG2 MAX BEX1 MTR CALM3 BNIPL FOXRED2 ETF1 FOLR2 C14orf119 PPP1R21 CLU STRADB CD47 RPL36AL SEMA6B ETV4 RPAP1 UBE2Q1 TPT1 ATG12 ARF4 FIBIN SEMA4F PPAT SENP6 TRIM38 ZNF808 NOL6 SCO1 KLHDC8A MAP1A TLE1 FBXL17 TRIM41 PLCD3 SNX22 RABGGTA DTX4 PRKD1 TFRC IRF2 SYNDIG1 MRPL14 HACE1 BNIP3L SELPLG TRNAU1AP LRRC58 SLC35C1 AFF4 MPZL2 RAC3 KCTD14 ORAI2 FGF1 ZNF331 CITED1 ELMOD2 FADD SCUBE3 TYW2 CRACDL FAAH2 FAM171A1 RTP4 CERS5 ANKEF1 EXT1 CNFN TGFA CTSB APOD MYBBP1A ALDH1B1 PDLIM3 ISCA2 TASP1 CLINT1 POLR1A UCHL5 ELOVL5 CKLF ZNRF2 DIO1 KCTD21 SPEF1 NR2C2AP CLTA HECTD3 ZSCAN21 DNAAF11 SLC24A3 RPS4X TMEM263 DERA MRPS18A CCNJL EEF1AKMT2 PBDC1 CCDC148 LRG1 CD151 PPP1CA ZMAT4 PRKCQ GPRASP1 MMD CBLN1 PTK2B UNC119 NAP1L4 PSMA3 SLC43A1 PSPC1 HYOU1 PALS2 RAB3IL1 BCL2 BDH2 COPZ2 WDR37 MPZL3 TDRD10 TMEM184A
Column: 12859_2021_4105_MOESM13_ESM.xlsx-Thyroid_cancer-ENSG00000001084
Caption: of prognostic genes for 17 different types of cancer types in detail (Additional file **13**)  Additional file 13. Prognostic genes of 17 cancer types

Genes (1094): TPD52L1 PEX16 FAM241B NKTR MXRA7 ERICH5 PRXL2A SYF2 CHGA CHPF SPIN3 KRT6B KCNK5 THEM6 MFSD8 LY75 SFXN2 CCDC159 GOLGA8A LCOR HOXB5 OGT FKBP14 PTPRM LHFPL6 RASL12 TMC6 RBP5 ZNF701 USP13 HIP1R CPE TECR FJX1 ANKRD10 ZFYVE27 ZNF653 ZNF44 BCL11B POC5 RSRP1 FAM111A NDUFA9 NDUFC1 ZNF426 TLE2 FHL1 NRP2 CFAP44 PCDH18 GEMIN8 AKR1B15 LRIG1 SLC7A8 HES1 CYP2W1 LTBP2 AIFM3 NOMO1 BHLHE41 CRYGS SPINK1 ZSCAN2 MYO15B PTPRR ZDHHC4 AZI2 BCS1L TST ZNF224 ZNF226 ARPC4 TSNARE1 ISCU HYI IL9R PSMB5 LENG8 KIRREL1 CARD11 CERK PDCL3 EPHB6 PYGO2 ZNF124 FBXO46 ZNF789 ZNF227 SPRR2A SNRNP70 PLA2G2F PTPN6 RUNX2 ZNF182 PLEKHS1 ARHGAP26 GBP2 PHF8 CPNE7 CTSV THOC1 DNMBP ZNF638 PCDHGC3 AIFM2 PCGF5 GPRASP2 AKNA TRAF5 DPH7 MICOS10 ZNF600 LPL SACK1B MRPS6 RNPC3 IP6K2 OSBPL7 YIF1A ENGASE TMCO4 SGCB PWWP2A SRC ARHGAP27 TIMM17B SHLD3 FGD5 CCL17 ZSCAN16 VAMP8 CIRSR PAQR6 HCN3 CHST11 PAM16 WBP1 STX18 PRICKLE3 NR1H3 CD109 SPAG1 EED APOBEC3D FSAF1 PPP2R3B CCDC191 C1orf159 VMAC ATXN1L CFL2 ACSF2 FBXL15 FANCL SEL1L3 APLP1 FAM162A SCRN1 FLNC TRIM27 SLC27A2 ANXA5 MYLIP GALM ANKRD39 ELMOD3 CLEC12A CLIC3 LDLRAD3 CHTOP PLS3 PYROXD1 ATP6V0B MTIF3 CLDN15 CCRL2 EIF3J PET100 RPL37 RPP25L LRRC59 TCAP DFFB SORBS3 GPAT3 POLB GATA2 SLC8B1 HTRA1 RCHY1 XPO6 RPP21 TRIM38 MAPK8IP3 CEMIP MYO1D CAVIN1 AP1AR COA5 PCED1B RHBG STARD4 YTHDC1 DSTYK NDUFB4 OCIAD2 CYTL1 MECR HSPA4L P4HA3 ZNF862 CFI PLOD1 C20orf96 FUNDC1 ZNF791 CDC42EP5 BCDIN3D PLIN5 SH3GLB2 APOL6 CGB5 ZNF630 KLK5 IFT27 CHTF18 CNIH1 UBA7 RNF34 LAMC1 ECHDC2 SPRN TYK2 PISD COA6 SMIM15 TOX3 ATP6V0A1 EHBP1 BLCAP KLHL29 KLK8 ARL14EP EVC DEGS2 CERCAM NGFR ELOVL4 ZNF432 THAP9 BBC3 FN1 UQCC6 C8orf88 HEYL PPARG PDE6D EPHB4 MTHFD1L CALU ACP6 DPYSL2 TBKBP1 ZBTB49 FAM193B EME2 GPHN CCNL2 ARVCF ACBD4 PCSK9 HS6ST2 APOBEC3G MAP1A KRT4 FARSB PDCD6 METTL18 VSTM4 KLHDC4 MSRB3 SLC22A3 PRKD2 GOLT1A RNF103 GLG1 AGER CALM1 ARL4D NLE1 FAM13A PACRGL EPS8L3 MBOAT2 CASP9 HDLBP CCDC174 SH3BP2 HAUS4 FBN1 GJC1 FKBP10 DSC2 RWDD3 XPOT PRELP SLC60A2 PARP8 H2AC20 UGT2B15 VSTM2L SCRN2 GPC2 STAP2 INPP1 POU5F1 AFTPH POGLUT3 CNTN1 FCHSD1 ECHDC3 KPNA2 ARHGAP17 YARS1 FBXO6 RAB17 ZNF75D RIPK1 ZNF529 BLNK EPDR1 ZNF620 HID1 FADS2 CNOT8 ANXA1 ZNF181 CISD1 TTLL3 P2RY11 REXO2 SYDE1 MRPL38 CCDC80 REX1BD SCMH1 ACVR1 CGGBP1 DNASE1 TMC7 SPRR1B ZNF783 CCNJL TIPE3 SIGIRR CCNL1 CST3 TSEN2 CCDC14 POGLUT1 BCAT1 SUOX CLEC2D HSPB6 SLC25A38 RIPK2 P4HA2 ARHGEF28 SPON2 FLNA MFAP5 EPN2 TRIM52 IMPDH1 HDAC6 SLC1A6 ZNF780A SLC12A7 ANGEL2 SUCLA2 AKT3 ARL4C U2AF1L4 CASQ2 TCAIM ZNF768 MCRIP2 CDK18 MBOAT7 MSL3 ARSB SAFB2 LRRC32 LEAP2 PHF1 PDGFRB ZBED11 C6orf62 CLDN6 TBX1 ZNF554 SEC61A2 ZMYM2 GCNT1 ZNF100 CTPS2 DENND1C CSRNP2 ANKRD49 KMT5B NDUFA3 MADD CDC42SE2 ZRSR2 ARMC9 GPBP1 TRAPPC2 CTU1 HEG1 LIME1 ERC1 FXYD6 SHFL STAT6 ITPRID2 PDE5A MAP1B CASP6 LETMD1 CARHSP1 METAP1 CLSTN3 PDE2A ACY1 ENDOD1 PGP ZNF700 CEP135 DECR1 ZNF254 MTRES1 ZNF784 LTBP1 TADA2B LSS SFRP2 CD96 TP53INP1 CROT PARL GAS6 DOK7 COL5A3 TPST1 MAP7D3 USF1 DACT3 ETV6 DSP ZNF302 TMEM109 POLR1H SEC31A PCMT1 POLR3G ECM1 CD3D ZCWPW1 DDX39B GPR160 MYLK NEBL AIMP2 CYTH3 PRPF39 RAB33B NHLRC1 ZNF417 SFI1 KRT23 H1-2 AURKC IQSEC2 CPVL LRATD2 ATP1A4 MIX23 KANSL2 PGGHG S100A10 CLK2 PARD3 SLC9D1 UGT2B7 RNF149 ZDHHC21 IRF9 TAF1C S1PR1 TENT4A HYAL3 ANAPC4 ZNF234 LYRM1 PVR SIDT1 DHCR7 SEMA4D DSG1 AKAP7 SIRT6 PABPC1L COX7B ERCC5 ITGA7 DHRS2 SPARCL1 SMAD6 EMP1 ANO9 SLC23A2 APOL1 ARRDC2 PCGF3 ZNF672 MZF1 MID1IP1 DEPDC5 CCDC125 NFKBID CD2AP ZNF808 ACTC1 ANKMY1 ZBTB18 OGFR LRP1 TRAFD1 GKN1 ZNF606 SPATA13 ARGLU1 VEGFA PMS1 NIBAN1 HNMT DTD2 TEKT5 FNBP4 CLTC ATAT1 CES1 CAPN2 FCSK PCP2 TAPT1 MPST CARD8 GNA12 ZNF250 MXRA5 CSE1L APOL4 GNLY ZHX3 ZNF414 FAM229A CNKSR1 CLK1 SIGLEC15 NFIA MAP3K10 EGFR DCAF16 REPIN1 ETV7 LGALS1 SH2D2A BOC NIPAL4 EFHD2 ERLN ATP8B2 CHCHD1 PHKA2 AOC2 HOXB7 DYNLT2 ARL6IP4 ZNF532 MRFAP1L1 KIN PNRC2 CYRIA DSG3 PYGB ZNF160 PIN4 ZC3H4 TMX2 PPP2R3A NFKBIE FKBP9 ZNF841 PCDHB2 ZFP14 CREBRF ZNF613 ANXA2 RNF217 ORMDL3 SNAI2 DEGS1 ZNF586 SIGMAR1 COPZ2 TIGD2 MYH7B SDCBP2 BICDL2 DYM HSPB7 FADS1 PNMA1 TRIM26 CPT1B SLC2A1 SUMF2 ST3GAL5 PCF11 SH2B1 MST1R REPS2 GCH1 MFSD2A HMGA2 ALOX5 SHTN1 ZNF440 BAIAP2 TMEM243 EXOC1 ZNF682 SPRR2E DEDD2 C4orf33 AHNAK UCHL1 DPM3 MITD1 DIXDC1 FBN2 PYM1 COX5B IRAK2 CTBP1 SEM1 MYO5A EEF2KMT CRYAB SYTL2 NT5DC3 KRTAP5-9 ADM5 CDK6 SFRP1 TRIM16 ZNF3 PBX4 GALK1 MFAP4 FMOD TNFAIP6 APBA3 HAGH KLK6 HS3ST1 ZNF683 CRTAC1 HAUS3 CRTC2 NOCT ZSCAN9 DENND2D MCF2L SMPD2 CDK10 ZNF91 KISS1 MMP15 CHMP4C CLHC1 ZBED5 NOL4L SLC7A6 KHDC4 COL15A1 SERPINB2 ZBTB17 SHLD1 ALPK1 TMEM229B NR2C1 ZNF814 NID2 FBRSL1 GXYLT1 DOCK8 CD99L2 ADAMTS12 GANAB MTRFR AP3M2 ZNF577 GSN NR2F1 TMEM163 KRABD4 SLC4A1AP ALKBH2 GEMIN7 SPAG9 HMG20B TSLIG3C YDJC THBS4 VRK3 CUL9 WDR83 MXRA8 DPYSL3 NTN4 SNX29 WLS RILP OFD1 SAFB CADM3 KDF1 SLC25A15 RASAL2 SYNPO2 TNFRSF14 PID1 TRPM2 PTGS1 PAQR8 TM4SF1 HAVCR1 ZNF195 HOXB3 GSDMB ABHD18 FBP1 RAB4B SOSTDC1 CARM1 SLC3A2 AOC3 TDP2 CHRDL2 GSAP ZNF736 ZNF524 LIPT1 PHF11 AKR7A2 PNISR SLC45A3 LDLR OSBPL10 SPAG4 C6orf136 UVSSA TCF7L1 MYH10 OXNAD1 AVIL MFSD11 SCD MMAA TPM1 ACTN1 ATF7IP2 SAP30L CTSE ITGBL1 PPP1R37 SLC25A10 TUBB6 MMS19 ME3 MMP10 KLHDC7A ACTR1B TGFB1I1 ABRACL ZNF141 ZNF326 TNK1 ZNF101 ZNF419 ETNK1 PDGFC COL5A2 GRIPAP1 ABT1 ZNF266 ACKR3 GPAT4 PRMT5 NADSYN1 IDUA IRF3 USP3 SRSF2 LYPD6 EXOC3L4 LUC7L3 PIGS EMC1 ACRBP SGK2 LAMA2 USP21 CRB3 EPGN LGALS4 ATP1A1 DPYSL4 PRR13 ELF4 COL4A2 ESYT2 RNF113A MTG1 PLEKHF1 POGZ LRRC17 CST4 RAB28 SPRR2D SP6 SLC25A36 HSH2D PIK3IP1 BACE1 CSPG4 RPS6KA1 NUDT19 FAM171B TSEN54 MRPL42 TNFRSF11B TUBB2A LARP7 TENM2 TRIM56 XDH SVIL AGAP6 GARS1 SLC35E2B OGN SERPINE1 PYROXD2 PLEKHH1 CHRDL1 DSC3 SRPX PLD1 MAP2K7 GMIP TTC31 ABCA4 CDK5RAP3 SLC9B2 ZNF383 FAAH2 BEND5 C1orf122 IGF2R COMMD7 APOL2 TCIRG1 GET3 COLGALT1 PDGFA TSPAN8 BICRA SELENOO ZNF502 PROS1 ACSL4 TMEM17 HSCB FNDC4 TNK2 STYXL1 CYP4F12 XPC CNN3 PLEKHA6 RBBP8NL KCNJ15 IRAK4 SIM2 PPP1R35 CAPRIN2 ZNF121 ARHGDIB PLA2G6 CTSG SLC25A14 ACADS HEBP2 SLC35D4 GOLGA8B SUGCT BTN2A1 RBM26 ORMDL1 PPFIBP2 TCF4 FOXA1 CASQ1 C1orf226 COMP AGAP9 ADAM17 RASA2 SLC16A2 FASTKD3 CXorf38 CMC1 HEXD PRDX1 UPF3A PTP4A2 MAPK10 PIK3C2B CTSB GXYLT2 ALDH2 BRICD5 MSANTD2 ATG4B NT5C TBX3 APEX2 STRADA BATF HSD3B1 PCOLCE2 YJU2B PTPRZ1 SERPINE2 U2SURP IL1RAP BLOC1S3 PGBD2 BARX2 S100A6 PMEPA1 SLC25A29 GRK3 SPATA20 HSD17B2 PLCXD2 SCARF2 MCFD2 IKBKB ADAMTS15 ACSM6 MDM4 TIA1 OPN1SW PRKRIP1 RAB20 FAM168A INTS6L HSPG2 LSM7 IPO9 RNF19A HYCC1 C3orf62 LOX TNS1 TAF4B CRLS1 NBAS HDAC7 ZNF443 ARSI JAM3 GBA2 ZFPM1 ITGAE SMG9 PALLD CPA4 RAD9A CCER2 ZNF165 AKR1B1 MPP2 ZNF83 ABL2 SPOCD1 ZFAND6 IPPK STXBP2 ZNF444 PRP4K ZNF615 STRAP EPRS1 TNFAIP2 ZNF692 SLC4A3 ZNF607 SH3PXD2B ZNF350 SLC51A RRBP1 SPDYC SPG7 APOBEC3H PTGIS CYTH2 PLN TMEM81 AHNAK2 ZNF394 DGUOK ACOXL CCNT2 CSAD ZNF558 CYP1B1 RPP38 GAK OAS1 COL6A1 ZNF345 USF2 ZNF721 CAST RTP4 RPN2 PLXNB1 RCOR1 PSMB10 EFEMP1 PTGER4 FOXD1 RBM33 TAPBPL FAM43A SCEL APOBEC3F PATZ1 UACA RBM6 SLC25A35 RNF26 OVGP1 GAS7 CDH23 ALKBH5 ZNF678 SKAP1 SLC44A4 FKTN MYC ADCY7 IST1 TUBGCP6 POLR3D PTCD3 BRMS1L BCLAF3 EIF2S1 FIZ1 FAM76B BTN3A1 COL14A1 ADCY5 CACNA2D1 CLASRP AKAP17A KCNN4 PODNL1
Column: 12859_2021_4105_MOESM13_ESM.xlsx-Urothelial_cancer-ENSG00000000457
Caption: of prognostic genes for 17 different types of cancer types in detail (Additional file **13**)  Additional file 13. Prognostic genes of 17 cancer types

Genes (2159): RHOT1 TGFA MAP3K7 STRN4 ELF5 PLA2G12B CALML6 ATRX AKR1D1 SOCS5 CASP6 RASSF1 NFAT5 DAD1 DDX11 GAS2 AKT1S1 MNX1 NUDT2 TP53I3 ATP6V0A2 ZMAT3 ADRA2C SMAD1 NAE1 MAL CDO1 CYP4F11 LPAR3 PLAGL1 CCR6 CCR2 UTS2 IFNK APOE HTT SLC25A27 DHRS4 RALB PRKACB FOXN3 GNB1 BRAF COL4A1 SGK2 IBSP CCL27 ACIN1 CKAP5 HTR1A INS G6PC3 TOLLIP RAF1 BBC3 CTNNBIP1 FZD9 HRK CDK5 SST PTN POLH GNG5 NOP2 CNIH1 AGTR2 C2 LAT2 CAMK2B GFPT2 IL17A ITGA11 PKN2 HSP90AA1 GTSE1 APPL2 VEGFA GPX4 BMP7 EXO1 TAF1 CRH GAB2 TP53BP2 SIGLEC6 CENPE WNT9B MDM4 EGF INHA YWHAQ RASGRP1 PSMB10 EPS15 TSPAN32 HSPA2 MAP3K10 CBX4 DDO BNIP3L DLEC1 NRAS CHRNA4 IFNA2 SMC3 RAN CCL16 GDF6 WNT3 CSNK1A1 XCL1 HCRT CIT WNT5A RHOB KRT7 TAX1BP1 NTF4 BST2 REL TNFRSF14 BABAM2 HRH2 GFI1B NFATC2 MMS19 LTBP1 HUS1 CTNNB1 CPNE6 REG1A CSNK2A1 ITGA2B MCL1 SSTR3 RASGRF1 CACNA1B APC2 RAD50 CHEK2 ALOX12 PAX7 CASP7 BRAP PGR DDB2 ADRA2A IGFBP7 CFHR1 CDK2AP1 DEFB127 LAMA2 GRB10 PPP3R1 BLZF1 MCTS1 EVI5 BAD FZD3 PCSK2 ERG MNAT1 PAK2 POU3F2 FGFR3 KCNMB1 ASNS PPP2R2B ETS1 FTH1 ARHGDIB PEA15 AKAP5 DHRS2 IFT57 DBH STK4 RASGRF2 PKN1 RB1 IL6R TTK CCL25 CSF3 MPL PLA2G4F ESPL1 AMPH BOK TOP2A ANGPT2 PDIA5 ACADVL GNB3 GNB2 PRKCE ERCC2 CACNA1E WNT10B IFI6 TCF7L1 SMURF2 ROBO4 MAPK10 CTF1 MET PPM1D GADD45G TLR2 KRAS CD33 ERN1 BRSK1 RETSAT EMP1 RBX1 TGFB1 SMC4 IFI16 ECH1 FGF16 PIK3CA LAMTOR5 PDF DKK4 CLIP1 DUOX2 CHST4 DDAH2 LAMA1 CLK1 NNT APOBEC3G HOMER1 FGF3 RHOT2 DHCR24 SOX17 IL27 KRT1 CCR9 GRM3 C1QA SERTAD1 WNT10A NPPB KIT SPRY2 PIK3R2 CYP24A1 PIK3R1 CGREF1 MAPK8 EMP2 HSPA1B CD47 SHOC2 RAD51B LGALS12 VTI1B CDK6 RAD9A STK17B GLI2 MADCAM1 FGFR1 PYGM IL9R THBS2 RPS6KB2 IL32 MAD2L1 SESN1 BTG1 CHRNB1 ADIPOQ PI4KA IL3RA PRKCG APLN SLAMF1 BMPR1A NQO1 LAMB2 NUAK2 SLC1A1 LY86 SYN3 CD3E TNFSF13B TENT4A LIG4 ENOX2 NRDC KITLG COL6A5 CECR2 TNP1 ADAMTS8 GAS6 MRE11 EPS8 WNT2B CTLA4 KCNIP1 GYS2 PIK3R5 ADRA1B FOSL1 PRDX2 PA2G4 DEFB118 BNIP2 SMNDC1 LTB4R PRL MAPRE2 MTOR UVRAG DTYMK IL10RB HCRTR1 RAC2 KRT4 MAGEH1 FBXO5 RAC3 NOLC1 SOCS3 IL11 GNGT2 DCTN2 CIDEA CXCL6 IGF1 PLA2G4C RPAIN NLRP2 CLEC11A WARS1 GAB1 CASP10 ZMYND11 ALDH3A1 CSF1R ZPR1 GRB2 PTPRC FANCC ERBB2 ITGA7 NFATC4 TNFSF8 ERF PPARD IL12RB2 RUNX1 GRIN2A IL17B TSPO CXCL1 GADD45A MBP SLC6A5 PAM ARHGEF2 FGF9 ZWINT CUL3 CEP43 CXCL11 BTRC RRAS PTPN11 CYB5R2 CD40LG ELK1 ITGA1 RXRA BMP4 BMPR2 LGI1 PSEN2 WRN ADM EHF CASP4 BCL6 FCAR TSHR CDK11B CANX VANGL2 UTP11 SSTR2 COL6A3 ARF6 PROK2 AURKA NOX4 CHRM1 CGA THEM4 F2R GCGR RIPK3 LY75 PRICKLE1 CBFA2T3 CALM1 STX1A CNOT8 NUSAP1 LPAR6 CDK7 DKC1 RHEB GRM2 HCN2 CD2 SYN1 CD38 WAS CARTPT KCNA1 PYGB RACGAP1 GRHPR BNIP1 HNRNPAB KSR1 GALR3 SYK MSH6 IL16 CHP1 PDCD5 GLP2R PTPN6 NTHL1 FGFR2 ATP23 RPS27 VIPR1 UBB FABP3 FXR1 NBN CRB1 CDK1 FGF18 FGF6 DPF1 IL1A LGALS1 TRAF6 APEX1 RAD21 MTCH1 TPT1 GCG JMJD7-PLA2G4B PGD MADD SCN2B CCN1 IFITM3 INHBE LDOC1 CPLX1 CDK5R1 PDCD7 NRF1 NPTN CHRNA7 TTN CDC25A DHPS FCN2 ACVR2A PPP2R2A CDH13 CDK9 PDS5B ANGPTL3 PCDHB9 APOA2 EPHA2 PRKCA PLA2G2A DMC1 BCLAF1 CHFR DKK2 NR6A1 FASLG ARHGDIA DFFA FAM3B CETN3 FST CCL20 INHBB INSIG1 PCSK6 PCDHB14 PPP2R5D PCSK1 GRAP2 EIF4EBP1 APBB1 BCL2L1 STK3 SHISA5 CDIP1 MAPK1 BAIAP3 AREG CREB3 CCL26 TAPBP FOXO1 LRP5 HIPK3 SP1 PHKG2 NAP1L1 DEDD TNFSF13 PPARG MFN2 BMP2 DPP4 RELN AVP LCK NFIL3 GRIN2B DEDD2 FZD10 ADAMTS1 STX1B PCDHB10 NME3 CCAR2 HTR1F CCL19 CAMK2A JAK2 GPR50 RPS3A PPP1R13B SMAD3 CDKN3 XRCC2 LMO1 NEK2 RINT1 KCNQ5 CHRNB3 ICOSLG SYN2 SHC4 CHRD ST6GAL1 GABRB2 MOAP1 DLST PTK2B TOB1 PLA2G2C BNIPL MAP2K2 CHAD RTN4 PRKCB PLA2G4A INSL4 DDB1 GRM1 ZFP36L2 FGF22 CSNK2A2 AKAP9 IL24 C1QBP CCR5 CCL22 LALBA NAA35 RGL1 SDHA GLRA1 ATF2 FZD6 BIRC6 INSR DRD4 GPR65 KCNQ3 PGF KPNA2 HDAC1 XAB2 IL2RA MYH9 MPG PRDX1 BIRC3 SKP2 WNT8B IFNAR2 KIF1B CCR8 TDG HGF CRYAB ENPP7 AGT PDPK1 RSAD2 FOXO4 GCLC PCDHB13 DLG5 ING4 TPX2 CD81 XPC CALML4 GABARAP RPTOR FCGR1A PLAAT3 CCNA1 HTR2C AQP9 TNFRSF9 NEK6 IFNA5 AKR1C1 SH3GLB1 ERCC6 MPHOSPH6 JUN JMY PLCB1 EREG FZD2 TUSC2 BCL10 GNG13 CTBP1 CHP2 SERPINB5 PLA2G5 BCL2A1 ADGRB1 DAPK3 PMP22 APPL1 AATF CEACAM8 PCDHB2 PLG GDF15 S100A11 CCL17 EFNA1 PDHB PPP3R2 TOB2 BCL3 CER1 RAD51D PTCH1 EGR4 TCF19 GML GSPT1 PIN1 CALML5 PDGFRB RHOG EMP3 LEFTY1 GRIK4 UQCRC2 SYPL1 DLGAP5 TREH CCN6 CIITA UBE2V2 FGF4 DKK1 DRD1 GHRH CX3CL1 IFNA16 ZYX S1PR2 ARTN JAK3 DVL3 PLAAT4 TRAIP DNAJB6 TRHDE SETX FANCA GJA1 POLG DPP8 VHL SPP1 RAB5C MTNR1B UQCRC1 AR SNCAIP SOD1 ADAMTSL4 MYO18A CAPN1 IL2RG FCN1 CUL1 COL4A4 CDKN2A TMX1 STC2 RAD1 CXCL14 MAP2K1 BOLL BMP5 NPTX1 DAP CIAPIN1 PAK5 NPM1 NCK2 TP53I11 TXN NDUFS4 FLT3 NDP PDGFA FCGR3B GDF5 ASIC2 RCHY1 LAMC2 IL31RA GAA EDN1 RBL2 IGF1R GRIA1 KIR2DL3 POU2F2 TAAR5 FYB1 FGF7 MAGED1 GSK3B GAD2 CDKN1C LATS2 PLA1A FIS1 SNCA RTKN CCN5 PRKACG P3H4 GDF7 S100A4 PIK3CG FLT1 APOBEC3F SDHD MT3 HTR6 PLA2G10 CCNE1 RASA1 CD24 PRKRA PPP6C HSPD1 RAD51 IL18BP PIDD1 CEP250 CGB3 S100B ERCC8 VEGFD CDK10 IL12RB1 HDAC3 LAMB3 PTPRJ WFS1 PDGFD TRAF3 UTP20 VDAC1 FASTK KAT2B LATS1 RAD51C APBA1 SGK1 NODAL ERAP1 VTN ITGB5 ITGA5 BLVRA HAP1 IFNA17 RAD54L ID3 TNFSF9 ROCK1 SFRP5 NLRP3 RELA IL18 FGF12 KCNQ2 WNT4 FZD5 MTRR SEMA4D VWF EFNA2 SASS6 REV1 CRAT GTF2H1 IK RBFOX2 DPF2 CHEK1 FGF19 DFFB ALDH9A1 FRAT1 FLT4 RPRM AIMP1 PAK3 CCL18 ITGA6 UHRF2 KIR2DL1 MAP3K11 FRK PDGFRA CDK2 VEGFC BTG2 MLST8 YTHDF2 DEFB1 RUVBL1 EFNA5 KIF25 PHLPP2 UBE2V1 SMUG1 HSP90B1 TLR7 CSE1L SRD5A2 AXIN2 POLI HTR3B UQCRH EPGN PAX3 HTR3A CDC23 IL9 PIK3CB CREB3L2 FGF10 KCND2 YWHAH HCLS1 GTF2H4 WNT11 PPP2CA PCDHB4 ANAPC10 NPM2 PHB1 PTH CROT CD70 CCL13 CREG1 PCDH1 IP6K2 KIF23 ATF6B VANGL1 ACAA1 LPAR4 TACSTD2 MLH1 CMKLR1 AQP7 LRPAP1 GRM4 ZNF443 PARP1 LRP6 CXCL9 PHEX FCGRT SFN CRIPTO IFNLR1 TPD52L1 OPA1 CKS1B RAD23A CD83 GRIN1 SESN2 TNFSF14 TARDBP ITGB6 DDX41 QSOX1 CTBP2 GEM HPRT1 ARHGEF1 LUC7L3 UBE2A CREB1 NDE1 KRT18 RASAL3 IFNA1 CUL2 ACVR2B UBE2N MS4A2 MLN LOXL1 FADD MARK4 ASH1L BTG4 RARRES1 EFNB2 KLF4 NOTCH2 GPC4 ID4 GHR GLUD2 CCNG2 PRG4 SSTR1 ITGA2 SSR1 TNC GJA3 ETS2 GRIK2 CASP3 HTR1D WNT5B COL6A2 PPP3CA PDAP1 PLA2G12A CD14 PML NDC80 FCGR2B ERCC1 NDUFS1 IRS1 POLE2 CREB5 BMPR1B CXCR2 CDK3 CHRNA10 EFNA3 DAXX NR4A1 RAD54B CD19 PCDHB5 SMAD9 NAB2 GPX1 IFNAR1 CSNK1A1L IL27RA CUL5 SKP1 BNIP3 MAS1 STAT1 CXCL12 EMCN OGDH PXK KCNMA1 EID2 HDGF REG3A CRTC2 GNG7 SOCS2 MTCP1 PCDH8 RALA PMAIP1 CCL14 CIB1 FECH GCHFR NASP TRAF2 EDN3 YWHAE XYLB CHD8 ALB SLC6A4 NOTCH4 ZEB1 PCDHB3 BARD1 PRDM4 CSH1 HAMP BCS1L PDCD2 PCSK5 EEF1E1 RGL2 SCG5 RRM2 CDKN2B GYG2 CTSG CDC42 CLN3 ACVR1C ECE2 SMAD2 FLT3LG PIK3AP1 TIPIN PHKB LIF HSPA9 NLGN1 CCL23 SEMA4F INSL3 COL9A3 MSH5 HIP1 MSH4 RAB5A ABI1 RASAL2 IKBKB COX17 SCN1B AXIN1 FASTKD4 REC8 ITGB4 BIN1 RBBP4 NME1-NME2 TSHB NF2 JAG2 GJB2 MXD4 AMOT GJB1 CDC16 PCNA WNT9A CXCL10 AIFM1 IL12A HELLS NCAPH CDKN1A ITGA8 NPBWR2 TNFRSF11A ANXA5 TNFRSF10D IL15 CREB3L1 ACO2 PRKAA1 ERN2 CASP8AP2 CDC25C PIM2 CXCR4 DCTN3 IFNA8 CASP9 ATM GLRB RNH1 CCL2 CIDEC SLC25A4 SCG2 GNG12 COL9A2 CALR CALCA FURIN RAG1 MPZ PDCD6 FGFR4 MPZL1 PMS1 BCL2L2 SRA1 PRUNE2 RALGDS SLC6A1 SOS2 TBL1XR1 PDGFB NRP1 BAP1 RAB5B CDK13 NLK SYT5 TP63 XRCC6 GZMB GPR176 SUGT1 MDM2 RAP1B BAK1 CREB3L4 INHBC KCNN3 APAF1 AIFM2 TSPY1 KAT5 IL6 GIPR RUVBL2 PTHLH CSNK2B POMC CXCL5 S100A9 MNT LTF TIAM1 MGST2 PSEN1 TGFB3 FRAT2 COL4A2 ELP1 HGS IL6ST PCDHB11 LIG1 GNG10 RPS4X AIFM3 TCL1A STK17A FYRD1 TBL1Y PDX1 GNL3 RBL1 TRIAP1 IFNB1 CALM2 MX1 POLD1 COL18A1 CGRRF1 PRKCZ MIA CDC7 AKT3 CENPF EIF2B5 TNFRSF10B TBX2 FGF8 IL26 GPI NFATC1 CHRM4 TNFRSF17 GNPDA1 MXD1 CCKBR CORT PPP2R5A MPHOSPH9 CRHR1 PPP5C SERPINB2 NME5 TGFBI PYCARD ALKBH1 ABL1 RCC1 TRAF7 CALY THBS1 DNAJB13 CD28 OMP THBS4 OPRD1 SDHC PPP2R5B IL5RA MXI1 NDN WNT8A S1PR4 ASIP CD74 TLR8 ADGRE5 SEMA7A PCK1 ADH7 CTSB WIF1 RASGRP4 SYT1 NME1 YARS1 FAS TNFAIP6 MRAS KIF15 GFPT1 CEBPB RASGRP2 CHRM5 IRF8 KLF11 WNT2 CKLF ANAPC5 TFAP2C THBS3 IFNL1 PRELID1 PCSK9 FABP7 SLC29A2 TNFSF12 ITGA9 COL6A6 PRKAA2 FOXP3 CCR4 LST1 XIAP PDE7B TBX3 HTR2A NR5A1 PLCE1 GADD45B KIF2C CRTAM ELF4 SEMA3C COL1A1 NOL3 GNB5 CHRNB4 API5 POU2AF1 GLI1 PLA2G6 NANOG STEAP3 CHRM3 IL36G CASP8 BAX F2 ANGPT1 OSM PBRM1 COL2A1 SH2D1A FZD7 CHRM2 NLRP1 NFATC3 MATK EP300 TRAT1 TCF7 IFNA4 AKAP8 BMP8B CD276 TFDP1 EGFR TP53AIP1 LIG3 CBLN1 TGFBR1 CNR2 NUDT3 NDUFA13 SLC1A3 LAX1 CCNO DEFB4A FZD8 TRH PKN3 NPFF GABRR2 WRNIP1 SNAPIN DAAM2 ITGA4 KIF11 CCL3L3 CXXC4 RBBP7 KHDRBS1 KCNC4 MMP7 CDKN1B DUOX1 PIK3R3 CXCL8 NTF3 MALT1 MAP1S STAG3 PLCB3 BUB3 CALM3 RRM2B MYCBPAP NCKAP1 LCP2 ANGPT4 COLQ NCR1 TNFSF15 EIF5A2 EBI3 OGG1 DNAJA2 TIAL1 GBE1 NAIP EIF5A BMP3 GPNMB PPOX ADGRG1 PTGIR NUP62 ENPEP VIPR2 GUCA1B GSTP1 GNB4 PRKX RAD52 SPR UBR5 QPRT BRCA2 PPP1R15A TNFRSF18 NGF NOG NUDC POU1F1 PPP2R3A STK11 PROC PLA2G4D PLA2G2F STAMBP MCHR1 BRCA1 PPP2R1B IL12B RECQL5 CRYAA GNRH1 MAPK3 SUN2 IFNA7 BUB1B TXNL1 SPATA4 PDE1B ZNF346 TCL1B CNTN4 CKS2 TSC2 BMP8A IL21 KRT2 KDR ISG20 MAD2L2 CASP2 KSR2 TCFL5 GNG3 MKI67 ID1 MYC GRIK1 BLNK SSTR5 AVPR1A POR EXOC2 HTR7 BAG4 MBL2 HSPB1 PTK2 PMS2 FOXO3 RASAL1 MRPS30 FGF5 PPP2R3C SHC2 PDZK1 RIT2 NMUR2 SOS1 SLC25A12 INHBA TNFSF18 THAP12 BTG3 IGFBP3 ADORA2A PRKD1 PKMYT1 CCNB3 PAWR BIK FGF13 AGGF1 OXA1L ALOX15B GRIA2 MERTK RAP1A NFKB1 SERPINE1 IFNA14 USH1C BMP6 BFAR KNTC1 TAF1L PPP2R3B DOCK1 CUL4A SCIN IFNA10 IL7R RASA4B FZD4 BSN GZMA HCRTR2 FXN AKR1C3 MYO16 IL17C NCK1 BST1 CRADD RHOA CD3G COMP GFI1 SPINK5 IL4R SHC1 NOS3 FSCN1 WWOX FANCG CAMK2D NF1 CBFA2T2 CCN4 IL10 PAX5 APOM DVL2 LAMA4 NDOR1 EFNB3 GALR2 CD274 TRIM28 CDC37 TNFSF4 CD9 HRH3 PHLDA2 CDC25B SON LPAR2 SLA2 GLO1 AHR UBE2B CCL21 RIMS1 DAPK1 LTB SUMO1 TBL1X LAT FEN1 ACVRL1 DNM1L PYY IGFBP4 COL1A2 ID2 TNFAIP8 RASA2 SLC5A7 VPS9D1 SEMA5A GHRL SHH SFRP4 ITGB3 GRM7 NDUFS3 PERP TBC1D8 NMUR1 SNAP25 TBX5 PPP1R2 SMAD5 EIF4E SFRP2 GNG8 PEMT B4GALT7 VCP EPM2A YWHAB SYCP1 LEP OSMR GCK FAM3D PLCB2 LEF1 LEFTY2 SPEG RIN1 BTK BTC DERL2 CNTROB CDC6 CADM1 TNFRSF25 AMIGO1 CCL15 LTA CDKN2D CCDC88A COL4A6 EPHB4 STMN1 FN1 APOA4 IFRD2 DRC4 COP1 ITGAV IL2RB ADRA1A BCL2L10 CD164 CDCA5 CCL3 CD96 TAL1 POLE E2F1 NCF4 ERCC4 SMAD6 SIVA1 ELANE RAC1 ANXA11 GHSR DAP3 TBK1 CIDEB CCNB2 TCF7L2 CCNE2 CTSW PCDHB16 CACYBP TCIRG1 PDCD1 SPO11 IFNA21 RAPSN TXNDC5 TUBE1 G6PC1 PHKA2 HMGB2 BMF VIP AFDN SEMA3B APBB2 PPP3CB STC1 PARP3 IAPP ACHE CSF1 DLG4 SERPINF1 IL7 CHMP1A EIF2AK2 ASF1A RASA4 ZAP70 SLC6A2 TM4SF4 FGF20 PAFAH1B1 ANXA4 LAMB4 LAMC3 TNFRSF8 CEBPG EPOR FES WNT16 AMHR2 PYDC1 THY1 ITGA3 PLA2G3 PPP2R2D MS4A1 SLC25A13 CCL5 MME PLCG1 LAMA5 DAB2 PPARGC1A HOXC10 TNN GLMN NTSR1 PLD1 IKBKG BNC1 BUB1 TEK KLF10 ATR CCR1 PRG3 FGF2 CSNK1D PPP2R2C ATP8A2 RPA1 DTNA NFKBIA EFNA4 CD7 HMGB1 RRAS2 NKD1 EIF4B LYN IFNA6 TRIB1 SRGN CSNK1E WNT3A AMH HTR1E FGF17 DIABLO SGK3 BLM PIM1 BMI1 DBF4 CCND1 DCC ZFYVE16 ITGB8 BIRC5 PPP3CC TNNI3 TUBG1 AIM2 OPRM1 NPR1 KIF5A GNG2 LAMC1 SYNGAP1 TRIM27 PTEN GYS1 SIAH1 CAMK2G E4F1 SNAI2 C1GALT1 IER3 PRICKLE2 GDNF MAP4K2 ANXA1 CSF3R FCMR KIF22 GTPBP1 ACKR4 CST7 CYFIP2 CCNG1 TNFSF10 MST1R DOC2A LNPEP ZNRD2 PF4 LAMB1 HTATIP2 IL15RA TREM2 IGSF6 PRKACA ROCK2 KATNA1 NMB PHKA1 PLD2 TNXB XRCC4 UNC13B CTSS GABBR2 ADRA2B GRM5 ADRB3 DEFA1 GNG11 CCNA2 FGF1 POLL CHUK DAAM1 PPP2CB FGF11 NKD2 BCAR1 IL2 DRD2 ADORA1 ABL2 APC CD27 LAMP3 TP73 ACVR1 DDIT4 CCP110 SMAD4 ANGPTL4 FBXW11 STIL DVL1 RUNX3 YWHAZ GH2 TOP3A EFNB1 UHRF1 TMED1 PLA2G4E SLC1A6 NFAM1 COL4A3 PLK1 RIPK1 HTR1B CYCS ATP5IF1 CHRNA6 CDC123 PLCB4 CDC27 ME3 GULP1 SIPA1 NOVA1 HSP90AB1 TIA1 GABRR1 MPO BCAT1 NGFR MYH10 SRI PTGER4 MAP3K5 KCNN1 RERG EPO DUSP22 NAMPT SKAP1 RNF7 PRLR RFX1 DEFB103A EI24 ESR2 NUMA1 G6PC2 TNR CYP1B1 SDHB MR1 CD22 FGF23 CCL4 UMOD STAB1 ARAP1 PLCG2 OPRK1 SP2 PDIA2 FGF14 TRADD XBP1 SHC3 CCL24 PAK1 THPO EIF4E2 RPS6 PLP1 RASSF5 GPR183 LHB SAP30BP APOA1 CTSC XRCC3 CHRNA5 CXCL13 SPDYA TRIM22 FZD1 TREM1 ITGB1 PLOD1 PRTN3 SEPTIN5 SMAD7 PLA2G1B CEACAM6 CD79A FABP6 DAPK2 LPAR5 LILRB2 PHLPP1 SAC3D1 HCCS CRIP1 RFC3 SPOCK1 RASA3 ERBB4 MIF ANAPC11 E2F5 FGFBP1 PPP2R5C ADCYAP1 CARD8 GAD1 DCN KCNMB4 AOC3 TCF12 COLEC12 TLR4 IGHMBP2 FYN TP53 C5AR1 ENPP1 EIF2B2 GTPBP4 SLC25A3 TREX2 CFLAR COL9A1 ALDH5A1 SENP2 CDCA7 TGFB2 GBP2 CDC14A BAG1 CREBBP ING1 RAPGEF3 KCNMB3 CEBPA ERC1 GRAP UNG RECQL4 PLA2G2D WNT7A FDXR PDGFC RGS1 SSTR4 MSH3 IFITM1 GCH1 COL4A5 AKT2 RECQL IL1B SERPINB9 MAPK9 YWHAG ATF4 CCL8 CCNB1 TSC1 TNFRSF4 PRMT5 GNGT1 CD82 PAK4 SMC1A MSH2 TNFRSF6B ANAPC4 RAPGEF5 PCDHB6 VEGFB PPP2R5E CDKN2C AVEN TSPAN31 CHRNE TNF CETN1 WNT1 RPS6KB1 RBBP8 MAPRE1 ANLN SLC1A2 ERCC5 IRF2 ZW10 ISL1 PPP2R1A KRT16 PORCN NLRC4 SMURF1 IL1R2 DNPH1 TIMELESS RAB3A CLCF1 PITX2 S1PR3 ATG12 PIK3CD CCND2 IKBIP TGFBR2 PTGDR2 LEPR ING5 CFL1 TNFAIP1 PNKP CALML3 PCK2 SLC25A14 SGPL1 FCGR3A KCNK3 LRP1 DYRK2 E2F4 SPHK1 CD1D UPF1 ITGB7 AIF1 RASGRP3 LPAR1 CNP PRC1 AKT1 ADAM17 FOXL2 EIF2B4 TENM1 RALBP1 CCL7 FGF21 IL4 PPT1 CD160 PCBP4 USP8 COL6A1 NUCLEOLIN TIMP1 ZFYVE9 ACVR1B RUNX1T1 MUTYH ERCC3 WNT7B UBE4B NHEJ1 CDK4 GNG4 ADRA1D APTX CSH2 SFTPD IFNA13 IGFBP6 SIRPG BID MAEA SFRP1 CCND3 IFITM2 BECN1 IL17F MYB JAK1 CAPNS1 UBE2C IFNG ATXN3 REG1B LAMA3 DMBT1 SESN3 RAD17 KLK8 CREB3L3 BCL2 HRAS GH1 UNC119 PLA2G4B ELN ANG RAD23B DLG1 POLQ CHRNA1 PTAFR CIAO1 KCNMB2 CD86 PLA2G2E TARBP2 SECTM1 EIF4E1B CD79B IL3 BCL2L11 SURF1 ACKR2 UQCRB WNT6 TGFB1I1 ITGA10 NPY BMP10 POLA1
Column: 12859_2021_4105_MOESM12_ESM.xlsx-PW1-gene_stable_id
Caption: annotated by selected Gene Ontology terms and biological pathways are available in Additional file **12**  Additional file 12. List of hallmark genes. Hallmark genes of GO mapping methods were generated by finding genes annotated to GO term selected by each method. The GO data and gene annotation was downloaded in Jan 2021. The full list of genes annotated to pathways was provided in the literature’s supplementary files

Paper: PMC8025515 (part 3 of 4)
